Paper: PMC10565876 (part 12 of 21)
Gene lists read by software from the paper's tables and supplementary files (Rummagene). Names were converted to human gene symbols, whatever the organism studied; row order is not kept.

Column: mmc5.xlsx-RBBP5-Prey; mmc5.xlsx-RBBP5-PreyGene
Caption: Supplemental Table S5
Genes (1022): AASDH, AATF, ABI2, ABLIM1, ABR, ACACA, ACACB, ACIN1, ACOT1, ACTN3, ADAR, ADNP, ADNP2, AFF4, AGTPBP1, AHCTF1, AHDC1, AHNAK, AHNAK2, AHSA1, AK9, ALMS1, ALYREF, ANAPC4, ANKRD17, ANLN, ANP32E, ANXA1, ANXA2, API5, ARF3, ARFGAP1, ARG1, ARHGAP21, ARHGEF38, ARID1A, ARID2, ARID4A, ARNT, ARPIN, ASAP1, ASCC3, ATAD5, ATN1, ATP6V1A, BAG3, BAZ1A, BAZ1B, BAZ2A, BAZ2B, BBX, BCCIP, BCL2L2, BCL9L, BCLAF1, BLM, BMS1, BOD1L1, BOLA2, BPTF, BRCA1, BRD4, BRD7, BRF1, BRIP1, BSN, BTAF1, BUD13, C1orf35, CACTIN, CACYBP, CALD1, CALM2, CAMK4, CAPNS1, CAPZA1, CAPZB, CARMIL1, CASP4, CBX2, CBX3, CBX4, CBX8, CCAR2, CCDC174, CCDC25, CCDC50, CCNK, CCNT1, CCNT2, CCT2, CCT3, CCT8, CD2AP, CD2BP2, CDC23, CDC5L, CDC73, CDCA2, CDCA5, CDCA8, CDK11B, CDK12, CDK2, CDK7, CDK8, CDKN2AIP, CDV3, CDYL2, CEBPZ, CELF1, CENPC, CENPT, CFDP1, CFL1, CHAMP1, CHD1, CHD3, CHD4, CHD6, CHD7, CHD8, CHERP, CHMP4B, CHMP5, CHORDC1, CHTF18, CIAPIN1, CIC, CKAP5, CLASP2, CLIC1, CLSPN, CMTR1, CNDP2, CNN2, CNN3, CNOT12, COIL, COL11A1, COMMD8, COPG2, COPRS, CORO1B, CPSF3, CPSF6, CPSF7, CREBBP, CRK, CRKL, CRNKL1, CROCC, CSE1L, CSNK1A1, CSRP1, CSTF2, CT45A1, CTCF, CTDP1, CTNNA1, CTNNBL1, CTTN, CUBN, CUX1, CWC15, CWC22, CWC27, CWF19L1, CWF19L2, CXXC1, DCAF13, DCD, DDHD1, DDX10, DDX17, DDX18, DDX21, DDX27, DDX41, DDX42, DDX43, DDX49, DDX5, DEK, DHX15, DHX16, DHX38, DHX8, DHX9, DIDO1, DIS3, DKC1, DLGAP5, DNAJB1, DNAJC17, DNAJC8, DNAJC9, DNMT1, DNTTIP2, DOCK7, DPY30, DPYSL2, DPYSL4, DR1, DSG1, DSP, DUS2, DUT, DVL2, DVL3, E2F6, EBNA1BP2, EDF1, EEF1A1, EEF1D, EFHD2, EFTUD2, EIF2A, EIF2S1, EIF3D, EIF4A1, EIF4B, EIF4G2, EIF4H, EIF5, EIF5A, ELAC2, ELF2, ELL, ELOA, EMD, EMG1, EMSY, ENO1, EP400, EPPK1, ERCC5, ESF1, ESYT1, EVI5, EVPL, EXOSC10, EYA3, EZR, FAM107B, FAM114A2, FAM32A, FAM50A, FAM76B, FANCI, FASN, FBXL18, FEN1, FHL1, FIP1L1, FKBP4, FLNA, FLYWCH2, FNBP4, FOSL1, FOXK1, FOXK2, FOXM1, FRG1, FTSJ3, FUBP1, FUBP3, FUS, G3BP1, GABPA, GAPDH, GATAD2A, GATAD2B, GCN1, GMPS, GNL2, GNL3, GON4L, GPALPP1, GPATCH1, GPATCH11, GPATCH4, GPKOW, GSDME, GSE1, GTF2A1, GTF2B, GTF2E1, GTF2E2, GTF2F1, GTF2F2, GTF2I, GTF3C1, GTF3C4, GTF3C5, H1-0, H1-1, H1-2, H1-4, H2AC12, H2BC13, H3-4, H4C1, HAT1, HCFC1, HCFC2, HDAC2, HDAC7, HDAC9, HDGF, HDGFL2, HEATR1, HELLS, HEXIM1, HIVEP1, HJURP, HLCS, HLTF, HMGA1, HMGB1, HMGB2, HMGB3, HMGXB4, HNRNPA0, HNRNPA1, HNRNPA2B1, HNRNPA3, HNRNPAB, HNRNPC, HNRNPD, HNRNPDL, HNRNPF, HNRNPH2, HNRNPH3, HNRNPK, HNRNPL, HNRNPM, HNRNPR, HNRNPU, HNRNPUL1, HOOK1, HP1BP3, HSF1, HSP90AB1, HSPA1A, HSPA4, HSPA5, HSPA6, HSPA8, HSPB1, HSPH1, HTATSF1, IFI16, IFIT5, IFT172, IGBP1, IK, ILF3, ILKAP, IMP3, INCENP, INKA2, INTS1, INTS12, INTS13, INTS4, INTS9, IP6K1, IPO9, IRF2BP2, IRF2BPL, ISG15, ISY1, IWS1, JADE3, JMJD1C, JPT1, JUN, JUNB, JUND, JUP, KANSL1, KANSL3, KAT8, KATNA1, KDM2A, KDM3A, KDM3B, KHDC4, KHDRBS1, KHSRP, KIAA1143, KIF18A, KIF1B, KIF22, KIF23, KIF2A, KIF2C, KIF4A, KIF5B, KIFC1, KIN, KLC1, KMT2A, KMT2B, KMT2D, KNL1, KNOP1, KNTC1, KPRP, KRI1, KRT18, KTN1, L3MBTL2, L3MBTL3, LARP7, LBR, LEMD3, LENG8, LGALS1, LIG1, LIG3, LIG4, LIMA1, LIN54, LRRC7, LRTM3, LSG1, LTF, LUC7L, LYPLA2, LZIC, MACF1, MACROH2A1, MAGEA4, MAGEB2, MAGED2, MAGOHB, MAP4, MAPRE2, MASTL, MATR3, MBIP, MCCC1, MCIDAS, MCM10, MCM3, MCM3AP, MCM4, MDC1, MECP2, MED1, MED12, MED15, MED23, MEF2D, MEPCE, METTL14, METTL3, MFAP1, MGA, MIDEAS, MIS18A, MIS18BP1, MKI67, MLH1, MLLT1, MNAT1, MOB3A, MORC2, MPHOSPH10, MRE11, MRTFB, MSANTD2, MSH2, MSH3, MSH6, MSTO1, MTA1, MTA2, MTREX, MTUS1, MYBBP1A, MYH7B, MYH9, MYO1B, MYO1E, MYOM2, MYSM1, N4BP1, NAA50, NACA, NACC1, NANP, NANS, NASP, NAT10, NBN, NCOA2, NCOA6, NCOR1, NCOR2, NEDD8, NEFH, NELFA, NELFB, NELFCD, NELFE, NFAT5, NFIA, NFRKB, NIFK, NIPBL, NOC3L, NOL10, NOL11, NOL6, NOL8, NOLC1, NONO, NOP14, NOP2, NOP56, NOP58, NOSIP, NPAT, NPLOC4, NPM1, NR2C1, NR2C2, NSD2, NSD3, NSFL1C, NSRP1, NSUN2, NUCLEOLIN, NUDC, NUDT21, NUDT5, NUFIP2, NUMA1, NUMB, NUP153, NUP155, NUP214, NUP50, NUP98, NUSAP1, ORC2, ORC3, PABPN1, PAF1, PALM2AKAP2, PAPOLA, PAPOLG, PAPSS1, PARP1, PAXBP1, PC, PCBP1, PCBP2, PCCA, PCCB, PCF11, PCLAF, PCNP, PDAP1, PDCD11, PDCD4, PDIA6, PDLIM4, PDS5A, PDS5B, PELP1, PES1, PFN2, PGAM1, PGRMC2, PHAX, PHC1, PHC3, PHF10, PHF20L1, PHF21A, PHF23, PHF3, PHF8, PHKA1, PINX1, PKM, PLEC, PLEKHA1, PLEKHA2, PLIN3, PLRG1, PML, PMS1, PMS2, PNISR, PNKP, PNN, POGK, POGZ, POLA1, POLD1, POLD3, POLDIP3, POLE, POLH, POLK, POLR1E, POLR2B, POLR3C, POM121C, POU2F1, PPIA, PPIL2, PPIL4, PPM1G, PPME1, PPP1CA, PPP1R10, PPP4R3A, PPP4R3B, PPWD1, PQBP1, PRC1, PRCC, PRDX1, PRDX4, PRDX6, PREX1, PRIM2, PRKDC, PRPF18, PRPF3, PRPF31, PRPF4, PRPF40A, PRPF6, PRPF8, PRRC2A, PSIP1, PSMD1, PSMD4, PSMD8, PSME3, PSME3IP1, PSPC1, PTBP1, PTPN11, PTPN12, PTPN2, PTPN23, PUF60, PUS7, PUS7L, QRICH1, QSER1, RACGAP1, RACK1, RAD18, RAD21, RAD54L2, RALY, RAN, RANBP3, RB1, RBBP5, RBBP6, RBBP7, RBM10, RBM11, RBM12, RBM17, RBM19, RBM22, RBM25, RBM27, RBM28, RBM33, RBM39, RBM5, RBM6, RBMX, RBMX2, RCC2, RECQL, RECQL4, RECQL5, RFC1, RFC4, RFX1, RFX5, RIC8A, RIF1, RLF, RNF113A, RNF20, RNGTT, RNMT, RP9, RPA1, RPAP3, RPL13, RPL13A, RPL14, RPL15, RPL18, RPL18A, RPL24, RPL27, RPL3, RPL4, RPL6, RPL7, RPL7A, RPL8, RPL9, RPRD2, RPS21, RPS23, RPS25, RPS26, RPS3A, RPS4X, RPS6, RPS6KA1, RPS8, RPUSD2, RRP12, RRP15, RRP1B, RRS1, RSBN1, RSBN1L, RSF1, RSL1D1, RSRC2, RTF1, RTF2, RTN4, RUVBL1, S100A9, S100Z, SAFB, SAFB2, SAP130, SAP30BP, SARNP, SART1, SART3, SBNO1, SCAF1, SCAF11, SCAF4, SCML2, SCYL2, SDAD1, SDCBP, SDCCAG8, SDE2, SEMG1, SEMG2, SENP6, SERBP1, SET, SETD1A, SETD2, SETX, SF1, SF3A1, SF3A3, SF3B1, SF3B2, SFPQ, SFSWAP, SGO2, SH3BP5L, SH3PXD2B, SHANK2, SIN3A, SIN3B, SIPA1L1, SIX4, SLBP, SLC25A5, SLC4A1AP, SLTM, SLU7, SLX9, SMARCA4, SMARCA5, SMARCAD1, SMARCAL1, SMARCC1, SMARCC2, SMARCE1, SMCHD1, SMNDC1, SMTN, SNRNP200, SNRPA1, SNRPD1, SNRPD2, SNRPD3, SNRPG, SNRPN, SNW1, SNX1, SON, SOX9, SP100, SPAG7, SPDL1, SPEN, SPTY2D1, SRFBP1, SRP14, SRP54, SRP68, SRRM1, SRRM2, SRSF11, SRSF4, SSB, SSH3, SSRP1, STAG1, STAG2, STAT1, STAT3, STIP1, STK38, STMN1, STRAP, STRBP, STRIP1, SUB1, SUGP1, SUGP2, SUGT1, SUPT16H, SUPT5H, SURF6, SUSD1, SVIL, SYMPK, SYNCRIP, SYNE2, TADA3, TAF1, TAF2, TAF3, TAF4, TAF6, TAF7, TAF9, TAGLN, TAGLN2, TANGO6, TARDBP, TASOR, TASOR2, TBC1D8, TCEA1, TCERG1, TCF20, TCF7L2, TCOF1, TCP1, TDP2, TEAD1, TEX10, TFAP4, TFCP2, TFDP1, TFIP11, TGIF2LX, THOC2, THRAP3, TIPRL, TLK1, TLK2, TLN1, TMPO, TMSB10, TMSB4X, TONSL, TOP1, TOP2A, TOP2B, TOPBP1, TOR1AIP1, TOX4, TP53BP1, TPR, TPX2, TRANK1, TRIM24, TRIM25, TRIM28, TRIM33, TRIO, TRIP10, TRIP12, TRMT1L, TRMT5, TRMT6, TSR1, TTC14, TTN, TUBA1B, TUBA1C, TUBB, TWF2, TXN, TXNDC9, TXNL1, TXNRD1, U2AF2, U2SURP, UBA1, UBC, UBE2M, UBN1, UFD1, UIMC1, USP14, USP15, USP24, USP28, USP36, USP5, USP7, UTP14A, VARS1, VCPIP1, VDAC1, VEZF1, VEZT, VIM, VPS25, VPS50, VPS72, VRK2, WAC, WAPL, WBP11, WBP4, WDHD1, WDR3, WDR33, WDR36, WDR43, WDR5, WDR55, WDR70, WDR76, WIPI1, WIPI2, WWOX, XAB2, XPA, XPC, XPO5, XRCC1, XRCC5, XRCC6, XRN1, XRN2, YAP1, YEATS2, YJU2, YKT6, YLPM1, YTHDC1, YWHAB, YY1, YY1AP1, ZBTB21, ZBTB33, ZBTB35, ZBTB9, ZC3H11A, ZC3H13, ZC3H14, ZC3H18, ZC3H4, ZCCHC8, ZDBF2, ZFC3H1, ZFR, ZGRF1, ZHX2, ZHX3, ZMYM1, ZMYM2, ZMYM3, ZMYM4, ZNF148, ZNF185, ZNF207, ZNF217, ZNF280C, ZNF280D, ZNF281, ZNF318, ZNF384, ZNF451, ZNF512, ZNF512B, ZNF516, ZNF532, ZNF608, ZNF609, ZNF638, ZNF644, ZNF830, ZNHIT6, ZRANB2, ZSCAN21

Column: mmc5.xlsx-RBBP7-Prey
Caption: Supplemental Table S5
Genes (1245): AAK1, AARS1, AASDH, ABCA13, ABCD3, ABCF1, ABCF2, ABCF3, ABHD14B, ABI1, ABLIM1, ACACA, ACACB, ACIN1, ACOT1, ACP2, ACTN1, ADA2, ADAR, ADD1, ADD3, ADNP, ADSL, AFF4, AFTPH, AGFG1, AHCTF1, AHNAK, AHNAK2, AHSA1, AKAP1, AKAP12, ALDH3A2, ALMS1, ALYREF, ANAPC1, ANAPC4, ANK3, ANKDD1A, ANKHD1, ANKHD1-EIF4EBP3, ANKRD17, ANKRD52, ANKS1A, ANLN, ANP32E, ANXA1, ANXA2, AP3B1, AP3D1, APBB1, APBB2, APC, AR, ARAP3, ARCN1, ARF3, ARFGAP1, ARFGAP2, ARFGAP3, ARFGEF2, ARGLU1, ARHGAP1, ARHGAP21, ARHGAP29, ARHGDIA, ARHGEF10, ARHGEF17, ARHGEF40, ARID1A, ARID1B, ARID4A, ARID4B, ARPIN, ASAP1, ASCC3, ASF1B, ASNS, ATE1, ATG2B, ATP5F1A, ATP6V1A, ATXN2, ATXN2L, BABAM1, BAG3, BAIAP2, BAIAP2L1, BAZ1A, BAZ1B, BAZ2A, BAZ2B, BBX, BCAS3, BCL2L2, BCL9, BEND3, BEX3, BIRC6, BOD1L1, BOLA2, BPTF, BRAP, BRCA2, BRD4, BRIP1, BTN3A3, BUB1B, C1orf116, C2CD4C, CACNA1A, CACNA1D, CACUL1, CACYBP, CAD, CALB2, CALD1, CALM2, CAMK2G, CAMK4, CAMSAP1, CAMSAP2, CAP1, CAPN1, CAPZA1, CAPZB, CARD11, CARMIL2, CASP14, CAST, CASZ1, CAV1, CAVIN1, CBL, CCAR2, CCDC174, CCDC25, CCDC43, CCDC50, CCDC6, CCDC85C, CCDC88A, CCNK, CCNT1, CCT2, CCT4, CCT5, CCT6A, CCT7, CCT8, CD2AP, CDC23, CDC37, CDC5L, CDK11B, CDK2, CDV3, CEMIP2, CENPE, CENPT, CEP170, CEP192, CEP250, CEP43, CEP55, CEP97, CFAP61, CFDP1, CFL1, CHAMP1, CHD3, CHD4, CHD6, CHD7, CHD8, CHERP, CHMP2B, CHMP4B, CHMP5, CHORDC1, CIAPIN1, CIC, CIP2A, CIT, CKAP5, CLASP1, CLASP2, CLIC1, CLINT1, CLMN, CLTC, CNDP2, CNN2, CNN3, CNOT1, CNOT12, COBLL1, COIL, COMMD8, COPB1, COPB2, COPG2, COPZ1, COPZ2, CORO1B, CORO1C, CORO7-PAM16, CPNE3, CPNE6, CPSF3, CPSF6, CRACD, CRK, CRKL, CRNKL1, CROCC, CRYBG2, CRYBG3, CSDE1, CSE1L, CSRP1, CSTB, CSTF2, CSTF2T, CTDP1, CTNNBL1, CTNND1, CTPS1, CTTN, CTTNBP2NL, CUL4A, CWC15, CWF19L1, CYB5R3, DAB2IP, DBN1, DBNL, DCD, DCP1A, DCP1B, DCTN1, DCTN4, DDHD1, DDX1, DDX10, DDX19A, DDX21, DDX39B, DDX3X, DDX42, DDX5, DDX6, DENND4C, DHRS2, DHX15, DHX29, DHX38, DHX9, DIAPH2, DIAPH3, DIDO1, DLG1, DLG5, DLGAP5, DNAAF2, DNAH14, DNAH7, DNAJB1, DNAJC13, DNAJC8, DNM1L, DNMBP, DNMT1, DOCK7, DOK1, DPYSL2, DPYSL3, DPYSL4, DRG2, DSC1, DSG1, DSG2, DSP, DST, DUS2, DUT, DVL1, DVL2, DVL3, DYNC1H1, DYNC1LI1, DYNC1LI2, ECD, ECPAS, EDC4, EDF1, EDRF1, EEF1A1, EEF1A2, EEF1B2, EEF1D, EEF1G, EEF2, EFHD2, EHBP1, EHBP1L1, EIF2A, EIF2AK2, EIF2S1, EIF3A, EIF3D, EIF3F, EIF3G, EIF3L, EIF3M, EIF4A1, EIF4B, EIF4ENIF1, EIF4G2, EIF4G3, EIF4H, EIF5, EIF5A, EIF5B, ELAC2, ELF2, ELFN2, ELOA, ELOC, ELP2, ELP4, EMD, EML4, EMSY, ENAH, ENO1, ENOX2, ENSA, EP400, EPB41, EPB41L1, EPHA2, EPRS1, EPS15, EPS15L1, EPS8L2, ERBIN, ERC1, ERC2, ERCC6L, ESF1, ESPL1, ESYT1, ETF1, EXOC4, EXOSC10, EZR, FAM107B, FAM114A1, FAM114A2, FAM120A, FAM120B, FAM135A, FAM50A, FAM91A1, FASN, FAU, FBL, FBN2, FEN1, FERMT2, FHOD1, FIP1L1, FKBP4, FLNA, FLNB, FLNC, FLYWCH2, FN3KRP, FNBP4, FOXK1, FOXK2, FRY, FRYL, FSCN1, FSIP2, FTSJ3, FUBP1, FUBP3, FUS, FXR1, G3BP1, G6PD, GABPA, GAPDH, GAPVD1, GART, GATAD2A, GATAD2B, GCN1, GEMIN5, GGA3, GIGYF1, GIGYF2, GLMN, GMPS, GNL2, GOLGA2, GOLGA5, GPATCH1, GPATCH8, GPHN, GPKOW, GPN1, GPRIN1, GSDME, GSE1, GSPT1, GSPT2, GTF2A1, GTF2E1, GTF2E2, GTF2F2, GTF3C1, GTF3C4, GTF3C5, GYG1, H1-0, H1-10, H2AC11, H4C1, HAT1, HAUS6, HBS1L, HCFC1, HDAC1, HDAC10, HDAC2, HDGFL2, HDLBP, HEATR5B, HEXIM1, HGS, HINT1, HIVEP1, HK1, HLCS, HNRNPA0, HNRNPA1, HNRNPA2B1, HNRNPA3, HNRNPD, HNRNPF, HNRNPK, HNRNPL, HNRNPM, HNRNPR, HNRNPU, HP1BP3, HS1BP3, HSP90AA1, HSP90AB1, HSPA1A, HSPA4, HSPA5, HSPA6, HSPA8, HSPB1, HSPH1, HUWE1, IBTK, IFI16, IFIT5, IFT74, IGBP1, IGF2BP2, IGF2R, IK, IL18, ILF3, ILKAP, INKA2, INPP5F, INPPL1, IPO7, IQCN, IRAK1, IRF2BPL, IST1, ITPRID2, ITSN1, JMJD1C, JPT1, JUP, KANK2, KANSL1L, KANSL3, KATNA1, KDM3B, KEAP1, KHSRP, KIAA1143, KIAA1217, KIAA1671, KIF11, KIF13B, KIF14, KIF1A, KIF1B, KIF23, KIF4A, KIF5B, KLC1, KLC2, KMT2A, KMT2C, KNL1, KNTC1, KPRP, KRT18, KTN1, L3MBTL3, LARP1, LARP4, LARS1, LASP1, LBR, LCP1, LDHA, LDHB, LENG8, LGALS1, LIMA1, LIMCH1, LIMD1, LIN54, LINGO4, LMNA, LMO7, LPP, LRBA, LRPPRC, LRRC7, LRRFIP1, LSG1, LSM14B, LUC7L2, LUC7L3, LUZP1, LZIC, MACF1, MAGEA4, MAGEB2, MAGED2, MAP1A, MAP1B, MAP2, MAP3K20, MAP4, MAP4K4, MAP4K5, MAP7D3, MAPT, MASTL, MATR3, MAVS, MB21D2, MBD3, MCCC1, MCCC2, MCM3, MCM4, MCM7, MDC1, MED1, MEF2D, MEPCE, METTL14, METTL3, MFAP1, MGA, MICAL3, MICALL1, MIDEAS, MISP, MKI67, MLH1, MPP3, MPRIP, MRE11, MRTFB, MSH6, MSN, MSRB3, MSTO1, MTA1, MTA2, MTA3, MTHFD1, MTR, MTUS1, MYCBP2, MYH14, MYH8, MYH9, MYO15A, MYO18A, MYO1B, MYO6, MYO9B, N4BP1, N4BP2, NAA35, NACA, NACC1, NANP, NAP1L4, NARS1, NASP, NAT10, NBAS, NBN, NCAPG, NCAPH, NCK1, NCOA6, NCOR1, NCOR2, NDRG1, NECAP1, NEDD1, NEK9, NELFA, NELFCD, NELFE, NES, NFAT5, NFKB2, NFKBIE, NFRKB, NHLRC2, NIBAN2, NMT1, NOB1, NOL11, NOLC1, NONO, NOSIP, NOTCH2, NPAT, NPLOC4, NPM1, NR2C2, NR3C1, NRBF2, NSF, NSFL1C, NT5C2, NUCKS1, NUCLEOLIN, NUDC, NUDCD3, NUDT2, NUDT21, NUDT5, NUFIP2, NUMA1, NUMB, NUMBL, NUP133, NUP153, NUP214, NUP50, NUP62, NUP98, OGA, OR5B2, ORC2, OSBPL11, PABIR1, PABPC1, PABPN1, PAGE2, PAICS, PAK2, PALD1, PALLD, PALM, PALM2AKAP2, PAPOLA, PAPOLB, PARD3, PARG, PARP1, PATJ, PATL1, PBK, PC, PCBP1, PCBP2, PCCA, PCCB, PCLO, PCM1, PCMT1, PCNA, PCNP, PDAP1, PDCD4, PDCD5, PDCD6IP, PDE1C, PDGFRB, PDIA6, PDLIM4, PDLIM5, PDLIM7, PDS5A, PEA15, PEAK1, PES1, PEX5, PFDN2, PFDN4, PFDN5, PFDN6, PFKFB2, PFKL, PFKM, PFN2, PGAM1, PGRMC2, PHACTR4, PHAX, PHF12, PHF20L1, PHF3, PHGDH, PHLDB1, PICALM, PIH1D1, PIK3AP1, PIK3C2A, PIK3CA, PINX1, PKM, PKN2, PLCD4, PLCE1, PLEC, PLEKHA5, PLEKHG3, PLEKHH3, PLIN3, PLRG1, PLS3, PMS1, PMS2, PNISR, PNN, POGZ, POLA1, POLD3, POLH, POLR2B, PPFIBP1, PPIA, PPIG, PPIL4, PPL, PPM1G, PPME1, PPP1CB, PPP1R10, PPP1R12A, PPP1R13L, PPP1R18, PPP2R2A, PPP4R1, PRDX1, PRDX2, PRDX3, PRDX6, PREX1, PRKAB1, PRKAR2A, PRKDC, PRMT7, PRPF3, PRPF31, PRPF38B, PRPF40A, PRPF8, PRRC2A, PRRC2B, PRRC2C, PSMD1, PSMD12, PSMD2, PSMD4, PSMD8, PSME2, PSME3, PSME3IP1, PSPC1, PTBP1, PTK2, PTPN11, PTPN12, PTPN23, PUF60, PUS7, PXN, PYGL, QRICH1, QSER1, R3HCC1L, RAB10, RAB11FIP1, RAB11FIP5, RAB39A, RABGAP1, RACK1, RAI14, RALY, RAN, RANBP1, RANBP2, RANBP3, RANGAP1, RAPGEF2, RAPGEF6, RAPH1, RARS1, RBBP7, RBM10, RBM11, RBM12, RBM17, RBM25, RBM26, RBM27, RBM33, RBM39, RBMX, RCC2, RDX, RECQL, RECQL4, REPS1, RFC1, RFX1, RIC8A, RIF1, RLF, RNF213, RNMT, RNPS1, ROCK1, ROCK2, RPA1, RPAP3, RPL10, RPL11, RPL13, RPL13A, RPL14, RPL15, RPL18, RPL18A, RPL19, RPL21, RPL23, RPL24, RPL26, RPL27, RPL27A, RPL28, RPL3, RPL4, RPL5, RPL6, RPL7A, RPL8, RPL9, RPLP2, RPRD2, RPS11, RPS14, RPS15A, RPS16, RPS2, RPS20, RPS23, RPS24, RPS27, RPS3, RPS3A, RPS4X, RPS6, RPS6KA1, RPS7, RPS8, RRBP1, RSBN1L, RSL1D1, RSRC2, RTCB, RTF1, RTN3, RTN4, RUVBL1, RYR1, S100A11, S100A7, S100A9, SACK1G, SAFB, SALL1, SAP130, SAP30BP, SART1, SART3, SBNO1, SCAF4, SCAMP3, SCEL, SCML2, SCYL2, SEC16A, SEC24B, SENP6, SERBP1, SERPINB12, SET, SETX, SF1, SF3A1, SF3B1, SF3B2, SF3B3, SFPQ, SH3BP5L, SH3GL1, SH3KBP1, SH3PXD2B, SHC1, SHROOM2, SHTN1, SIN3A, SIN3B, SIPA1L1, SIX4, SKA3, SLAIN2, SLC12A6, SLC1A5, SLC25A3, SLC25A5, SLC25A6, SLC3A2, SLC4A1AP, SLC7A5, SLK, SLU7, SMAP1, SMARCA4, SMARCA5, SMARCAD1, SMARCC2, SMARCE1, SMCHD1, SMG9, SNAP23, SNAP29, SND1, SNRNP200, SNRPA1, SNRPD1, SNRPD2, SNRPD3, SNW1, SNX1, SNX2, SNX4, SNX5, SNX6, SNX8, SON, SOX9, SPAG5, SPART, SPECC1L, SPEG, SPEN, SPTAN1, SPTBN1, SPTBN2, SQSTM1, SREK1, SRP54, SRP68, SRP72, SRRM1, SRSF10, SRSF11, SRSF2, SRSF3, SRSF6, SRSF7, SSB, SSH2, SSH3, ST13, STAG2, STAM, STAM2, STAMBP, STAT1, STAT2, STAT3, STAU1, STAU2, STBD1, STIP1, STK38, STMN1, STRAP, STRN, SUB1, SUGP1, SUGP2, SUGT1, SURF4, SUZ12, SVIL, SWAP70, SYAP1, SYNCRIP, SYNE1, SYNE2, SYNJ1, SYNJ2, SYNPO, SYNRG, SZT2, TACC1, TACC3, TAF1, TAF6, TAF7, TAF9, TAGLN, TAGLN2, TANC1, TANC2, TANGO6, TARDBP, TASOR, TASOR2, TBC1D15, TBC1D2, TBC1D2B, TBC1D5, TBC1D8, TBCB, TBCE, TCEANC2, TCERG1, TCF20, TCHP, TCOF1, TCP1, TDP2, TEX101, TEX2, TFCP2, TFIP11, TGIF2LX, THOC2, THRAP3, TIPRL, TJP1, TJP2, TK1, TKT, TLK2, TLN1, TMOD3, TMPO, TMSB4X, TNIP1, TNS3, TOP2A, TOX4, TP53BP1, TP53BP2, TPD52, TPM3, TPR, TPX2, TRA2B, TRIM25, TRIM28, TRIO, TRIP6, TRMT5, TRMT6, TRPS1, TRRAP, TSC1, TSR1, TTC1, TTC28, TTC9C, TTF2, TTN, TUBA1B, TUBA1C, TUBA3E, TUBB, TUBB2B, TUBB3, TUBB6, TUFM, TWF1, TWF2, TXN, TXNDC12, TXNDC9, TXNL1, TXNRD1, U2AF1, U2AF2, U2SURP, UBA1, UBAP1, UBAP2, UBAP2L, UBC, UBE2D3, UBE2M, UBE2O, UBFD1, UBP1, UBR5, UFD1, UIMC1, UNC13C, UNC13D, UNC45A, UPF2, USO1, USP10, USP14, USP15, USP28, USP5, USP7, UTRN, VAPB, VARS1, VASP, VBP1, VCL, VCPIP1, VDAC1, VDAC2, VDAC3, VIM, VPS13C, VRK2, WAPL, WARS1, WASF2, WASHC2C, WBP11, WDHD1, WDR33, WDR36, WDR43, WDR44, WDR70, WIPF2, WIPI1, WIPI2, WNK1, WWOX, XAB2, XIAP, XPO7, XRCC6, XRN1, XRN2, YAP1, YARS1, YEATS2, YKT6, YLPM1, YTHDF2, YWHAB, YWHAQ, ZBTB10, ZBTB21, ZBTB33, ZBTB35, ZC2HC1A, ZC3H11A, ZC3H14, ZC3H18, ZC3H4, ZC3HAV1, ZCCHC17, ZCCHC8, ZFR, ZGRF1, ZHX1, ZHX2, ZHX3, ZMYM1, ZMYM2, ZNF106, ZNF114, ZNF148, ZNF185, ZNF207, ZNF280C, ZNF281, ZNF318, ZNF384, ZNF451, ZNF462, ZNF512B, ZNF516, ZNF532, ZNF592, ZNF608, ZNF609, ZNF638, ZNF687, ZNF714, ZNRD2, ZRANB2, ZXDB, ZYX

Column: mmc5.xlsx-RBBP7-PreyGene
Caption: Supplemental Table S5
Genes (1243): AAK1, AARS1, AASDH, ABCA13, ABCD3, ABCF1, ABCF2, ABCF3, ABHD14B, ABI1, ABLIM1, ACACA, ACACB, ACIN1, ACOT1, ACP2, ACTN1, ADA2, ADAR, ADD1, ADD3, ADNP, ADSL, AFF4, AFTPH, AGFG1, AHCTF1, AHNAK, AHNAK2, AHSA1, AKAP1, AKAP12, ALDH3A2, ALMS1, ALYREF, ANAPC1, ANAPC4, ANK3, ANKDD1A, ANKHD1, ANKRD17, ANKRD52, ANKS1A, ANLN, ANP32E, ANXA1, ANXA2, AP3B1, AP3D1, APBB1, APBB2, APC, AR, ARAP3, ARCN1, ARF3, ARFGAP1, ARFGAP2, ARFGAP3, ARFGEF2, ARGLU1, ARHGAP1, ARHGAP21, ARHGAP29, ARHGDIA, ARHGEF10, ARHGEF17, ARHGEF40, ARID1A, ARID1B, ARID4A, ARID4B, ARPIN, ASAP1, ASCC3, ASF1B, ASNS, ATE1, ATG2B, ATP5F1A, ATP6V1A, ATXN2, ATXN2L, BABAM1, BAG3, BAIAP2, BAIAP2L1, BAZ1A, BAZ1B, BAZ2A, BAZ2B, BBX, BCAS3, BCL2L2, BCL9, BEND3, BEX3, BIRC6, BOD1L1, BOLA2, BPTF, BRAP, BRCA2, BRD4, BRIP1, BTN3A3, BUB1B, C1orf116, C2CD4C, CACNA1A, CACNA1D, CACUL1, CACYBP, CAD, CALB2, CALD1, CALM2, CAMK2G, CAMK4, CAMSAP1, CAMSAP2, CAP1, CAPN1, CAPZA1, CAPZB, CARD11, CARMIL2, CASP14, CAST, CASZ1, CAV1, CAVIN1, CBL, CCAR2, CCDC174, CCDC25, CCDC43, CCDC50, CCDC6, CCDC85C, CCDC88A, CCNK, CCNT1, CCT2, CCT4, CCT5, CCT6A, CCT7, CCT8, CD2AP, CDC23, CDC37, CDC5L, CDK11B, CDK2, CDV3, CEMIP2, CENPE, CENPT, CEP170, CEP192, CEP250, CEP43, CEP55, CEP97, CFAP61, CFDP1, CFL1, CHAMP1, CHD3, CHD4, CHD6, CHD7, CHD8, CHERP, CHMP2B, CHMP4B, CHMP5, CHORDC1, CIAPIN1, CIC, CIP2A, CIT, CKAP5, CLASP1, CLASP2, CLIC1, CLINT1, CLMN, CLTC, CNDP2, CNN2, CNN3, CNOT1, CNOT12, COBLL1, COIL, COMMD8, COPB1, COPB2, COPG2, COPZ1, COPZ2, CORO1B, CORO1C, CPNE3, CPNE6, CPSF3, CPSF6, CRACD, CRK, CRKL, CRNKL1, CROCC, CRYBG2, CRYBG3, CSDE1, CSE1L, CSRP1, CSTB, CSTF2, CSTF2T, CTDP1, CTNNBL1, CTNND1, CTPS1, CTTN, CTTNBP2NL, CUL4A, CWC15, CWF19L1, CYB5R3, DAB2IP, DBN1, DBNL, DCD, DCP1A, DCP1B, DCTN1, DCTN4, DDHD1, DDX1, DDX10, DDX19A, DDX21, DDX39B, DDX3X, DDX42, DDX5, DDX6, DENND4C, DHRS2, DHX15, DHX29, DHX38, DHX9, DIAPH2, DIAPH3, DIDO1, DLG1, DLG5, DLGAP5, DNAAF2, DNAH14, DNAH7, DNAJB1, DNAJC13, DNAJC8, DNM1L, DNMBP, DNMT1, DOCK7, DOK1, DPYSL2, DPYSL3, DPYSL4, DRG2, DSC1, DSG1, DSG2, DSP, DST, DUS2, DUT, DVL1, DVL2, DVL3, DYNC1H1, DYNC1LI1, DYNC1LI2, ECD, ECPAS, EDC4, EDF1, EDRF1, EEF1A1, EEF1A2, EEF1B2, EEF1D, EEF1G, EEF2, EFHD2, EHBP1, EHBP1L1, EIF2A, EIF2AK2, EIF2S1, EIF3A, EIF3D, EIF3F, EIF3G, EIF3L, EIF3M, EIF4A1, EIF4B, EIF4ENIF1, EIF4G2, EIF4G3, EIF4H, EIF5, EIF5A, EIF5B, ELAC2, ELF2, ELFN2, ELOA, ELOC, ELP2, ELP4, EMD, EML4, EMSY, ENAH, ENO1, ENOX2, ENSA, EP400, EPB41, EPB41L1, EPHA2, EPRS1, EPS15, EPS15L1, EPS8L2, ERBIN, ERC1, ERC2, ERCC6L, ESF1, ESPL1, ESYT1, ETF1, EXOC4, EXOSC10, EZR, FAM107B, FAM114A1, FAM114A2, FAM120A, FAM120B, FAM135A, FAM50A, FAM91A1, FASN, FAU, FBL, FBN2, FEN1, FERMT2, FHOD1, FIP1L1, FKBP4, FLNA, FLNB, FLNC, FLYWCH2, FN3KRP, FNBP4, FOXK1, FOXK2, FRY, FRYL, FSCN1, FSIP2, FTSJ3, FUBP1, FUBP3, FUS, FXR1, G3BP1, G6PD, GABPA, GAPDH, GAPVD1, GART, GATAD2A, GATAD2B, GCN1, GEMIN5, GGA3, GIGYF1, GIGYF2, GLMN, GMPS, GNL2, GOLGA2, GOLGA5, GPATCH1, GPATCH8, GPHN, GPKOW, GPN1, GPRIN1, GSDME, GSE1, GSPT1, GSPT2, GTF2A1, GTF2E1, GTF2E2, GTF2F2, GTF3C1, GTF3C4, GTF3C5, GYG1, H1-0, H1-10, H2AC11, H4C1, HAT1, HAUS6, HBS1L, HCFC1, HDAC1, HDAC10, HDAC2, HDGFL2, HDLBP, HEATR5B, HEXIM1, HGS, HINT1, HIVEP1, HK1, HLCS, HNRNPA0, HNRNPA1, HNRNPA2B1, HNRNPA3, HNRNPD, HNRNPF, HNRNPK, HNRNPL, HNRNPM, HNRNPR, HNRNPU, HP1BP3, HS1BP3, HSP90AA1, HSP90AB1, HSPA1A, HSPA4, HSPA5, HSPA6, HSPA8, HSPB1, HSPH1, HUWE1, IBTK, IFI16, IFIT5, IFT74, IGBP1, IGF2BP2, IGF2R, IK, IL18, ILF3, ILKAP, INKA2, INPP5F, INPPL1, IPO7, IQCN, IRAK1, IRF2BPL, IST1, ITPRID2, ITSN1, JMJD1C, JPT1, JUP, KANK2, KANSL1L, KANSL3, KATNA1, KDM3B, KEAP1, KHSRP, KIAA1143, KIAA1217, KIAA1671, KIF11, KIF13B, KIF14, KIF1A, KIF1B, KIF23, KIF4A, KIF5B, KLC1, KLC2, KMT2A, KMT2C, KNL1, KNTC1, KPRP, KRT18, KTN1, L3MBTL3, LARP1, LARP4, LARS1, LASP1, LBR, LCP1, LDHA, LDHB, LENG8, LGALS1, LIMA1, LIMCH1, LIMD1, LIN54, LINGO4, LMNA, LMO7, LPP, LRBA, LRPPRC, LRRC7, LRRFIP1, LSG1, LSM14B, LUC7L2, LUC7L3, LUZP1, LZIC, MACF1, MAGEA4, MAGEB2, MAGED2, MAP1A, MAP1B, MAP2, MAP3K20, MAP4, MAP4K4, MAP4K5, MAP7D3, MAPT, MASTL, MATR3, MAVS, MB21D2, MBD3, MCCC1, MCCC2, MCM3, MCM4, MCM7, MDC1, MED1, MEF2D, MEPCE, METTL14, METTL3, MFAP1, MGA, MICAL3, MICALL1, MIDEAS, MISP, MKI67, MLH1, MPP3, MPRIP, MRE11, MRTFB, MSH6, MSN, MSRB3, MSTO1, MTA1, MTA2, MTA3, MTHFD1, MTR, MTUS1, MYCBP2, MYH14, MYH8, MYH9, MYO15A, MYO18A, MYO1B, MYO6, MYO9B, N4BP1, N4BP2, NAA35, NACA, NACC1, NANP, NAP1L4, NARS1, NASP, NAT10, NBAS, NBN, NCAPG, NCAPH, NCK1, NCOA6, NCOR1, NCOR2, NDRG1, NECAP1, NEDD1, NEK9, NELFA, NELFCD, NELFE, NES, NFAT5, NFKB2, NFKBIE, NFRKB, NHLRC2, NIBAN2, NMT1, NOB1, NOL11, NOLC1, NONO, NOSIP, NOTCH2, NPAT, NPLOC4, NPM1, NR2C2, NR3C1, NRBF2, NSF, NSFL1C, NT5C2, NUCKS1, NUCLEOLIN, NUDC, NUDCD3, NUDT2, NUDT21, NUDT5, NUFIP2, NUMA1, NUMB, NUMBL, NUP133, NUP153, NUP214, NUP50, NUP62, NUP98, OGA, OR5B2, ORC2, OSBPL11, PABIR1, PABPC1, PABPN1, PAGE2, PAICS, PAK2, PALD1, PALLD, PALM, PALM2AKAP2, PAPOLA, PAPOLB, PARD3, PARG, PARP1, PATJ, PATL1, PBK, PC, PCBP1, PCBP2, PCCA, PCCB, PCLO, PCM1, PCMT1, PCNA, PCNP, PDAP1, PDCD4, PDCD5, PDCD6IP, PDE1C, PDGFRB, PDIA6, PDLIM4, PDLIM5, PDLIM7, PDS5A, PEA15, PEAK1, PES1, PEX5, PFDN2, PFDN4, PFDN5, PFDN6, PFKFB2, PFKL, PFKM, PFN2, PGAM1, PGRMC2, PHACTR4, PHAX, PHF12, PHF20L1, PHF3, PHGDH, PHLDB1, PICALM, PIH1D1, PIK3AP1, PIK3C2A, PIK3CA, PINX1, PKM, PKN2, PLCD4, PLCE1, PLEC, PLEKHA5, PLEKHG3, PLEKHH3, PLIN3, PLRG1, PLS3, PMS1, PMS2, PNISR, PNN, POGZ, POLA1, POLD3, POLH, POLR2B, PPFIBP1, PPIA, PPIG, PPIL4, PPL, PPM1G, PPME1, PPP1CB, PPP1R10, PPP1R12A, PPP1R13L, PPP1R18, PPP2R2A, PPP4R1, PRDX1, PRDX2, PRDX3, PRDX6, PREX1, PRKAB1, PRKAR2A, PRKDC, PRMT7, PRPF3, PRPF31, PRPF38B, PRPF40A, PRPF8, PRRC2A, PRRC2B, PRRC2C, PSMD1, PSMD12, PSMD2, PSMD4, PSMD8, PSME2, PSME3, PSME3IP1, PSPC1, PTBP1, PTK2, PTPN11, PTPN12, PTPN23, PUF60, PUS7, PXN, PYGL, QRICH1, QSER1, R3HCC1L, RAB10, RAB11FIP1, RAB11FIP5, RAB39A, RABGAP1, RACK1, RAI14, RALY, RAN, RANBP1, RANBP2, RANBP3, RANGAP1, RAPGEF2, RAPGEF6, RAPH1, RARS1, RBBP7, RBM10, RBM11, RBM12, RBM17, RBM25, RBM26, RBM27, RBM33, RBM39, RBMX, RCC2, RDX, RECQL, RECQL4, REPS1, RFC1, RFX1, RIC8A, RIF1, RLF, RNF213, RNMT, RNPS1, ROCK1, ROCK2, RPA1, RPAP3, RPL10, RPL11, RPL13, RPL13A, RPL14, RPL15, RPL18, RPL18A, RPL19, RPL21, RPL23, RPL24, RPL26, RPL27, RPL27A, RPL28, RPL3, RPL4, RPL5, RPL6, RPL7A, RPL8, RPL9, RPLP2, RPRD2, RPS11, RPS14, RPS15A, RPS16, RPS2, RPS20, RPS23, RPS24, RPS27, RPS3, RPS3A, RPS4X, RPS6, RPS6KA1, RPS7, RPS8, RRBP1, RSBN1L, RSL1D1, RSRC2, RTCB, RTF1, RTN3, RTN4, RUVBL1, RYR1, S100A11, S100A7, S100A9, SACK1G, SAFB, SALL1, SAP130, SAP30BP, SART1, SART3, SBNO1, SCAF4, SCAMP3, SCEL, SCML2, SCYL2, SEC16A, SEC24B, SENP6, SERBP1, SERPINB12, SET, SETX, SF1, SF3A1, SF3B1, SF3B2, SF3B3, SFPQ, SH3BP5L, SH3GL1, SH3KBP1, SH3PXD2B, SHC1, SHROOM2, SHTN1, SIN3A, SIN3B, SIPA1L1, SIX4, SKA3, SLAIN2, SLC12A6, SLC1A5, SLC25A3, SLC25A5, SLC25A6, SLC3A2, SLC4A1AP, SLC7A5, SLK, SLU7, SMAP1, SMARCA4, SMARCA5, SMARCAD1, SMARCC2, SMARCE1, SMCHD1, SMG9, SNAP23, SNAP29, SND1, SNRNP200, SNRPA1, SNRPD1, SNRPD2, SNRPD3, SNW1, SNX1, SNX2, SNX4, SNX5, SNX6, SNX8, SON, SOX9, SPAG5, SPART, SPECC1L, SPEG, SPEN, SPTAN1, SPTBN1, SPTBN2, SQSTM1, SREK1, SRP54, SRP68, SRP72, SRRM1, SRSF10, SRSF11, SRSF2, SRSF3, SRSF6, SRSF7, SSB, SSH2, SSH3, ST13, STAG2, STAM, STAM2, STAMBP, STAT1, STAT2, STAT3, STAU1, STAU2, STBD1, STIP1, STK38, STMN1, STRAP, STRN, SUB1, SUGP1, SUGP2, SUGT1, SURF4, SUZ12, SVIL, SWAP70, SYAP1, SYNCRIP, SYNE1, SYNE2, SYNJ1, SYNJ2, SYNPO, SYNRG, SZT2, TACC1, TACC3, TAF1, TAF6, TAF7, TAF9, TAGLN, TAGLN2, TANC1, TANC2, TANGO6, TARDBP, TASOR, TASOR2, TBC1D15, TBC1D2, TBC1D2B, TBC1D5, TBC1D8, TBCB, TBCE, TCEANC2, TCERG1, TCF20, TCHP, TCOF1, TCP1, TDP2, TEX101, TEX2, TFCP2, TFIP11, TGIF2LX, THOC2, THRAP3, TIPRL, TJP1, TJP2, TK1, TKT, TLK2, TLN1, TMOD3, TMPO, TMSB4X, TNIP1, TNS3, TOP2A, TOX4, TP53BP1, TP53BP2, TPD52, TPM3, TPR, TPX2, TRA2B, TRIM25, TRIM28, TRIO, TRIP6, TRMT5, TRMT6, TRPS1, TRRAP, TSC1, TSR1, TTC1, TTC28, TTC9C, TTF2, TTN, TUBA1B, TUBA1C, TUBA3E, TUBB, TUBB2B, TUBB3, TUBB6, TUFM, TWF1, TWF2, TXN, TXNDC12, TXNDC9, TXNL1, TXNRD1, U2AF1, U2AF2, U2SURP, UBA1, UBAP1, UBAP2, UBAP2L, UBC, UBE2D3, UBE2M, UBE2O, UBFD1, UBP1, UBR5, UFD1, UIMC1, UNC13C, UNC13D, UNC45A, UPF2, USO1, USP10, USP14, USP15, USP28, USP5, USP7, UTRN, VAPB, VARS1, VASP, VBP1, VCL, VCPIP1, VDAC1, VDAC2, VDAC3, VIM, VPS13C, VRK2, WAPL, WARS1, WASF2, WASHC2C, WBP11, WDHD1, WDR33, WDR36, WDR43, WDR44, WDR70, WIPF2, WIPI1, WIPI2, WNK1, WWOX, XAB2, XIAP, XPO7, XRCC6, XRN1, XRN2, YAP1, YARS1, YEATS2, YKT6, YLPM1, YTHDF2, YWHAB, YWHAQ, ZBTB10, ZBTB21, ZBTB33, ZBTB35, ZC2HC1A, ZC3H11A, ZC3H14, ZC3H18, ZC3H4, ZC3HAV1, ZCCHC17, ZCCHC8, ZFR, ZGRF1, ZHX1, ZHX2, ZHX3, ZMYM1, ZMYM2, ZNF106, ZNF114, ZNF148, ZNF185, ZNF207, ZNF280C, ZNF281, ZNF318, ZNF384, ZNF451, ZNF462, ZNF512B, ZNF516, ZNF532, ZNF592, ZNF608, ZNF609, ZNF638, ZNF687, ZNF714, ZNRD2, ZRANB2, ZXDB, ZYX
